Gene lists read by software from the paper's tables and supplementary files (Rummagene). Names were converted to human gene symbols, whatever the organism studied; row order is not kept.

Genes (8): ASGR1, CLEC4M, LDLR, LRP1, MSR1, SCARA5, SIGLEC5, STAB2
Column: ijms-24-08584.nxml--Receptor

Paper: PMC10217895
